Gene lists read by software from the paper's tables and supplementary files (Rummagene). Names were converted to human gene symbols, whatever the organism studied; row order is not kept.

Genes (11): DYNLT3, CNTLN, EFNB3, PATZ1, NFIX, CCND1, LMNB1, SPIN4, PDLIM4, GDNF, TSPAN13
Column: v1.xml-Table_1-Unnamed_0

Genes (5): TIMP1, TIMP2, GDF15, MMP1, STC1
Column: v1.xml-Table_2-Gene

Paper: PMC8710232
